Gene lists read by software from the paper's tables and supplementary files (Rummagene). Names were converted to human gene symbols, whatever the organism studied; row order is not kept.

Genes (63): SERPINA3, FGFR4, TGFB1, HTR2A, CDH1, VDR, FGFR2, IFNG, PDLIM5, TERT, NUDT11, MLH1, DAB2IP, ADRA1A, GSTM1, CDKN1A, COMT, SPINT2, SERPINA1, EHBP1, CCND1, IL1RN, CYP3A5, TBX3, TP53, XRCC1, SRD5A2, CTBP2, NOS2, ADRB3, ITGA6, IL1B, GSTP1, ESR1, KLK3, IL10, IL10RB, GSTT1, AR, GSTM3, CYP17A1, RNASEL, LMTK2, CLPTM1L, IL4, TNF, IL10RA, EEFSEC, CYP11A1, AGTR1, SLC22A3, NQO1, IGF1, TNRC6B, KLF6, HNF1B, LPL, MSMB, IGFBP3, ACE, JAZF1, IL6, ELAC2
Column: mmc1.doc-0-Official_Gene_Symbol

Paper: PMC4410299
